Paper: PMC5354517
Gene lists read by software from the paper's tables and supplementary files (Rummagene). Names were converted to human gene symbols, whatever the organism studied; row order is not kept.

Column: elife-22086-supp2.xlsx-Intermolecular-Prot2
Caption: provided rich structural information about 90S and greatly assisted the assignment of cryo-EM maps (**Supplementary file 2**)  Chemical crosslinking and mass spectrometry data for the ΔMtr4/Enp1-TAP sample.Sheet one stores the crosslinked peptides. Sheet two shows the annotated intermolecular crosslinks. Sheet three shows the intramolecular crosslinks. The structural consistency for crosslinks between two assigned proteins is judged by the distance (<30 Å) between crosslinked sites. If a crosslinked site is unmodeled or undetermined in structure, the position of neighboring residues or domains is considered.DOI: http://dx.doi.org/10.7554/eLife.22086.029
Genes (75): FAF1, UTP4, AQP9, GTPBP4, WDR46, RPS5, UTP3, EMG1, RSL1D1, POLR1E, SOFU1, UTP25, PES1, UTP23, NOP9, RSL24D1, NOP58, EXOSC10, UTP11, GRWD1, UTP6, SETD2, DCLRE1A, RPL18A, NOP10, MBD5, URB2, RPF2, RPS13, DHX15, IMP4, RPL7A, NOP56, RCL1, POP4, NAT1, EXOSC8, DNAJC2, EIF3B, TBL3, RPL3, TRIM21, UTP18, UTP15, HEATR1, WDR36, PFKFB3, DNTTIP2, NOP2, RBM28, MPHOSPH10, RPLP1, WDR12, SUPT16H, TOM1, USP7, WDR43, UGP2, REXO4, RRP12, GBP2, NOP14, NGDN, UTP20, KRR1, RPS27A, DDX47, NOL6, URB1, PDCD11, VPS4A, MAP2, SURF6, RRP9, RRP8

Column: elife-22086-supp2.xlsx-Intramolecular-Prot1; elife-22086-supp2.xlsx-Intramolecular-Prot2
Genes (51): TBL3, RPS3, PDCD11, RPS13, RPL18A, IMP4, HAS1, UTP20, POP1, RCL1, CETN3, RPS12, PWP2, RPL7A, SOFU1, UTP18, KRR1, HEATR1, UTP25, MRTO4, IMP3, RPH3AL, RRP12, PABPC1, WDR36, NOL6, NOP14, RPS5, UTP6, UTP15, NGDN, RSL1D1, RRP9, NOP58, AATF, WDR43, UTP11, BMS1, WDR46, DDX47, EMG1, UTP4, MPHOSPH10, UTP3, PNO1, MBD5, RRP8, VCP, TRIM21, UGP2, NOP56

Column: elife-22086-supp1.docx-0-Alias
Caption: et al., 2011 and AFs or homology models of AFs (Figure 1—figure supplement 5, **Supplementary file 1**)  Components and modeling of yeast 90S structure.DOI: http://dx.doi.org/10.7554/eLife.22086.028
Genes (33): RPS24, RPS11, RPS17, RPS6, RPS20, RPS2, RPS27A, RPS26, RPS3, RPS16, RACK1, RPS19, RPS7, RPS13, RPS18, RPS14, RPS4X, RPS9, RPSA, RPS5, RPS15, RPS29, RPS25, RPS21, RPS27, RPS10, RPS12, RPS15A, RPS8, RPS3A, RPS23, FAU, RPS28
